Paper: PMC8286819
Source: Rummagene, which extracts columns of genes from supplementary tables. Genes are given as human symbols even where the study used another organism, and not in the table's order.

Column: BST-49-1311.nxml--Substrate
Caption: [87,88] and humans [89] but so far failed to successfully identify caspase-4 and-5 substrates. **Table 3**  Inflammatory caspases substratesIL-1aIL-1BIL1BIL-18IL-37casp3casp7BidBAP31PARP1SYAP1GSDMDActinGelsolinSpectrinARPC5RCSD1IQGAP1GAPDHENO1TPI1PIP4K2BBASP1CALUUSP10HOIPTFAP2AMax
Genes (19): ARPC5 BASP1 BCAP31 CALU ENO1 GAPDH GSDMD IL18 IL1B IL37 IQGAP1 PARP1 PIP4K2B RCSD1 RNF31 SYAP1 TFAP2A TPI1 USP10
